Gene lists read by software from the paper's tables and supplementary files (Rummagene). Names were converted to human gene symbols, whatever the organism studied; row order is not kept.

Genes (2274): A4GALT, A4GNT, AACS, AADAC, AADAT, AANAT, AARS1, AARS2, AASDH, AASS, ABAT, ABCA1, ABCB11, ABCB4, ABCB6, ABCC1, ABCC11, ABCC2, ABCC3, ABCC4, ABCD1, ABCG1, ABCG5, ABCG8, ABHD14A-ACY1, ABHD6, ABL1, ABL2, ABO, ACAA1, ACAA2, ACACB, ACAD10, ACAD11, ACAD8, ACAD9, ACADL, ACADM, ACADS, ACADSB, ACADVL, ACAT1, ACAT2, ACER1, ACER2, ACHE, ACLY, ACMSD, ACO1, ACO2, ACOT1, ACOT12, ACOT2, ACOT4, ACOT7, ACOT8, ACOX1, ACOX2, ACOX3, ACP1, ACP2, ACP3, ACP4, ACP5, ACP6, ACSBG2, ACSF2, ACSF3, ACSL1, ACSL3, ACSL4, ACSL5, ACSL6, ACSM1, ACSM2A, ACSM3, ACSM4, ACSM5, ACSS1, ACSS2, ACSS3, ACY1, ACY3, ACYP1, ACYP2, ADA, ADA2, ADCY1, ADCY10, ADCY2, ADCY3, ADCY4, ADCY5, ADCY6, ADCY7, ADCY8, ADCY9, ADH1A, ADH1B, ADH1C, ADH4, ADH5, ADH6, ADH7, ADHFE1, ADI1, ADK, ADO, ADPGK, ADPRH, ADSL, ADSS1, ADSS2, AFMID, AGA, AGK, AGL, AGMAT, AGPAT1, AGPAT2, AGPAT3, AGPAT4, AGPAT5, AGPS, AGXT, AGXT2, AHCY, AHCYL1, AHCYL2, AICDA, AK1, AK2, AK3, AK4, AK5, AK7, AK8, AKR1A1, AKR1B1, AKR1B10, AKR1C1, AKR1C2, AKR1C3, AKR1C4, AKR1D1, AKR7A2, ALAD, ALAS1, ALAS2, ALDH18A1, ALDH1A1, ALDH1A2, ALDH1A3, ALDH1B1, ALDH1L1, ALDH1L2, ALDH2, ALDH3A1, ALDH3A2, ALDH3B1, ALDH3B2, ALDH4A1, ALDH5A1, ALDH6A1, ALDH7A1, ALDH8A1, ALDH9A1, ALDOA, ALDOB, ALDOC, ALG1, ALG10, ALG10B, ALG11, ALG12, ALG14, ALG2, ALG3, ALG5, ALG6, ALG8, ALG9, ALKBH8, ALLC, ALOX12, ALOX15, ALOX5, ALOXE3, ALPG, ALPI, ALPL, ALPP, AMACR, AMD1, AMDHD1, AMDHD2, AMPD1, AMPD2, AMPD3, AMT, AMY1A, AMY1B, AMY1C, AMY2A, AMY2B, ANPEP, AOC1, AOC2, AOC3, AOX1, AP1G1, APIP, APOBEC4, APRT, AQP1, AQP10, AQP2, AQP3, AQP4, AQP5, AQP6, AQP7, AQP8, AQP9, ARCN1, ARG1, ARG2, ARSA, ARSB, ARSD, ART1, ART5, ASAH1, ASL, ASMT, ASNS, ASPA, ASPG, ASRGL1, ASS1, ATG9B, ATIC, ATP10A, ATP10D, ATP11C, ATP1A1, ATP1A2, ATP1A3, ATP1A4, ATP1B1, ATP1B2, ATP1B3, ATP1B4, ATP2A1, ATP2A3, ATP2B1, ATP2B2, ATP2B4, ATP2C1, ATP4A, ATP4B, ATP5F1A, ATP5F1B, ATP5F1C, ATP5F1D, ATP5F1E, ATP5MC1, ATP5MC2, ATP5MC3, ATP5ME, ATP5MF, ATP5MG, ATP5MGL, ATP5PB, ATP5PD, ATP5PF, ATP5PO, ATP6AP1, ATP6V0A1, ATP6V0A2, ATP6V0A4, ATP6V0B, ATP6V0C, ATP6V0D1, ATP6V0D2, ATP6V0E1, ATP6V1A, ATP6V1B1, ATP6V1B2, ATP6V1C1, ATP6V1C2, ATP6V1D, ATP6V1E1, ATP6V1E2, ATP6V1F, ATP6V1G1, ATP6V1G3, ATP6V1H, ATP8A1, ATP8B1, ATP8B4, ATPAF1, ATPAF2, ATRX, AUH, AXL, AZIN2, B3GALNT1, B3GALNT2, B3GALT1, B3GALT4, B3GALT5, B3GALT6, B3GAT1, B3GAT2, B3GNT2, B3GNT3, B3GNT5, B3GNT6, B3GNT9, B4GALNT1, B4GALNT2, B4GALNT3, B4GALNT4, B4GALT1, B4GALT2, B4GALT4, B4GALT5, B4GALT6, B4GALT7, B4GAT1, BAAT, BABAM2, BBOX1, BCAP31, BCAT1, BCAT2, BCDIN3D, BCHE, BCKDHA, BCKDHB, BCO1, BCO2, BDH1, BDH2, BHMT, BHMT2, BLK, BLVRA, BLVRB, BMX, BPGM, BPNT1, BPNT2, BRIP1, BST1, BTD, BUD23, C1GALT1, C1GALT1C1, CA1, CA12, CA13, CA14, CA2, CA3, CA4, CA5A, CA5B, CA6, CA7, CA8, CA9, CAD, CANT1, CAPN3, CARM1, CARNS1, CARS2, CAT, CBR1, CBR3, CBR4, CBS, CD38, CDA, CDC14A, CDC25A, CDIPT, CDKN3, CDO1, CDS1, CDS2, CEL, CEPT1, CERCAM, CERK, CERS1, CERS2, CERS3, CERS4, CERS5, CERS6, CERT1, CES1, CES2, CES3, CES5A, CFAP410, CFTR, CH25H, CHAT, CHD1, CHD4, CHD5, CHD9, CHDH, CHIA, CHIT1, CHKA, CHKB, CHPF, CHPF2, CHPT1, CHST1, CHST10, CHST11, CHST12, CHST15, CHST2, CHST3, CHST4, CHST7, CHST9, CHURC1-FNTB, CKB, CKM, CKMT1A, CKMT1B, CKMT2, CLC, CLCF1, CLK1, CLK3, CLK4, CLYBL, CMAS, CMPK1, CMPK2, CMTR2, CNDP1, CNDP2, COASY, COLGALT2, COMT, COMTD1, COPA, COPB1, COPB2, COPE, COPG1, COQ2, COQ3, COQ5, COQ6, COQ7, COX10, COX15, COX17, COX4I1, COX4I2, COX5A, COX5B, COX6A1, COX6A2, COX6B1, COX6B2, COX6C, COX7A1, COX7A2, COX7A2L, COX7B, COX7B2, COX7C, COX8A, COX8C, COXFA4, COXFA4L2, CP, CPNE7, CPOX, CPS1, CPT1A, CPT1B, CPT1C, CPT2, CRAT, CRCP, CROT, CRYZ, CS, CSAD, CSF1R, CSGALNACT1, CSGALNACT2, CSK, CTBP1, CTDSPL2, CTH, CTPS1, CTPS2, CTSA, CTSB, CTSC, CTSD, CTSE, CTSF, CTSH, CTSK, CTSL, CTSO, CTSV, CTSW, CTSZ, CYB5D1, CYB5R1, CYB5R2, CYB5R3, CYB5R4, CYB5R5, CYBB, CYBRD1, CYC1, CYP11A1, CYP11B2, CYP17A1, CYP19A1, CYP1A1, CYP1A2, CYP1B1, CYP21A2, CYP24A1, CYP26A1, CYP26B1, CYP27A1, CYP2A13, CYP2A6, CYP2A7, CYP2B6, CYP2C18, CYP2C19, CYP2C8, CYP2C9, CYP2D6, CYP2E1, CYP2F1, CYP2R1, CYP39A1, CYP3A4, CYP3A43, CYP3A5, CYP3A7, CYP46A1, CYP4A11, CYP4F11, CYP4F12, CYP4F2, CYP4V2, CYP4Z1, CYP51A1, CYP7A1, CYP7B1, CYP8B1, DAD1, DAO, DARS1, DARS2, DBH, DBI, DBT, DCK, DCT, DCTD, DCXR, DDC, DDO, DDOST, DDR1, DDX1, DDX18, DDX20, DDX23, DDX24, DDX27, DDX39A, DDX39B, DDX42, DDX43, DDX46, DDX47, DDX49, DDX5, DDX56, DDX6, DECR1, DECR2, DEGS1, DEGS2, DERA, DGAT1, DGAT2, DGAT2L6, DGKA, DGKB, DGKD, DGKE, DGKG, DGKH, DGKI, DGKQ, DGKZ, DGUOK, DHCR24, DHCR7, DHDDS, DHDH, DHFR, DHODH, DHPS, DHRS3, DHRS4, DHRS4L2, DHRS9, DHTKD1, DHX16, DHX30, DHX36, DHX37, DHX38, DHX9, DIO1, DIO2, DLAT, DLD, DLST, DMAC2L, DMGDH, DNA2, DNM1, DNM1L, DNM3, DNMT3A, DOLK, DOLPP1, DOT1L, DPAGT1, DPEP2, DPM1, DPM3, DPYD, DPYS, DPYSL2, DPYSL3, DQX1, DSE, DTYMK, DUOX1, DUOX2, DUSP1, DUSP10, DUSP16, DUSP18, DUSP19, DUSP22, DUSP23, DUSP29, DUSP3, DUSP6, DUSP9, DUT, DYNC2H1, DYRK2, DYRK4, EARS2, EBP, ECE2, ECH1, ECHDC2, ECHS1, ECI1, ECI2, EEF1A1, EEF1A2, EEF1AKMT2, EEF1AKMT3, EEF2, EFL1, EGFR, EHHADH, EIF4A2, EIF4A3, ELOVL1, ELOVL2, ELOVL3, ELOVL4, ELOVL5, ELOVL6, ELOVL7, ENGASE, ENO1, ENO2, ENO3, ENOPH1, ENPP1, ENPP2, ENPP3, ENPP6, ENTPD1, ENTPD2, ENTPD3, ENTPD4, ENTPD5, ENTPD6, ENTPD8, EPHA1, EPHA2, EPHA3, EPHA4, EPHA6, EPHA7, EPHA8, EPHB2, EPHB3, EPHB4, EPHX1, EPHX2, EPRS1, EPX, ERBB2, ERBB3, ERBB4, ERCC3, ESCO1, ESCO2, ESD, ETFA, ETFB, ETFBKMT, ETFDH, ETNK1, ETNK2, ETNPPL, EXT1, EXTL1, EXTL2, EXTL3, EYA2, EYA4, EZH1, FAAH, FAAH2, FABP1, FABP12, FABP4, FABP5, FADS1, FADS2, FADS3, FADS6, FAH, FAM20B, FAM227B, FAR1, FAR2, FARS2, FASN, FAXDC2, FBH1, FBP1, FBP2, FCSK, FDFT1, FDPS, FDXR, FECH, FER, FES, FGFR1, FGFR2, FGFR3, FGFR4, FGR, FH, FIG4, FITM1, FLAD1, FLT3, FMO1, FMO2, FMO3, FMO4, FMO5, FNTA, FOLR1, FOLR3, FOSL1, FPGS, FRK, FRMPD2, FTCD, FTH1, FTMT, FTSJ1, FUCA1, FUCA2, FUT1, FUT2, FUT3, FUT5, FUT6, FUT8, FUT9, FXN, FYN, G6PC1, G6PC2, G6PC3, G6PD, GAA, GAD1, GAD2, GAL3ST1, GAL3ST3, GAL3ST4, GALC, GALE, GALK1, GALK2, GALM, GALNS, GALNT1, GALNT11, GALNT15, GALNT18, GALNT2, GALNT3, GALNT5, GALNT8, GALT, GAMT, GANAB, GANC, GAPDH, GAPDHS, GARS1, GART, GATM, GBA1, GBA2, GBE1, GBGT1, GC, GCAT, GCDH, GCH1, GCK, GCLC, GCLM, GCNT1, GCNT2, GCNT3, GCNT4, GCNT7, GCSH, GDA, GFM1, GFM2, GFPT1, GFPT2, GFUS, GGCT, GGH, GGPS1, GGT1, GGT5, GGT6, GGT7, GGTLC2, GK, GK2, GK3, GK5, GLA, GLB1, GLB1L, GLCE, GLDC, GLO1, GLOD4, GLRX, GLRX2, GLS, GLS2, GLT6D1, GLT8D1, GLT8D2, GLTP, GLUD1, GLUD2, GLUL, GLYAT, GLYATL1, GLYCTK, GM2A, GMDS, GMPPA, GMPPB, GMPR, GMPR2, GMPS, GNE, GNMT, GNPAT, GNPDA1, GNPDA2, GNPNAT1, GNS, GOT1, GOT1L1, GOT2, GPAA1, GPAM, GPAT3, GPAT4, GPCPD1, GPD1, GPD1L, GPD2, GPHN, GPI, GPLD1, GPT, GPT2, GPX1, GPX2, GPX3, GPX4, GPX5, GPX6, GPX7, GRHPR, GSR, GSS, GSTA1, GSTA2, GSTA3, GSTA5, GSTK1, GSTM1, GSTM2, GSTM4, GSTM5, GSTO1, GSTO2, GSTP1, GSTZ1, GTF2F2, GUCY1A1, GUCY1A2, GUCY1B1, GUCY2C, GUCY2D, GUCY2F, GUK1, GUSB, GYG1, GYG2, GYS1, GYS2, H6PD, HAAO, HACD1, HACD2, HACD3, HACL1, HADH, HADHA, HADHB, HAGH, HAGHL, HAL, HAO1, HAO2, HARS1, HARS2, HAS1, HAS2, HAS3, HCCS, HCN3, HCST, HDC, HDLBP, HEMK1, HEMK2, HEPH, HEXA, HEXB, HGD, HGSNAT, HHAT, HIBADH, HIBCH, HIF1A, HIGD2A, HK1, HK2, HK3, HKDC1, HLCS, HMBS, HMGCL, HMGCLL1, HMGCR, HMGCS1, HMGCS2, HMOX1, HMOX2, HNMT, HOGA1, HPD, HPGD, HPGDS, HPRT1, HPS3, HPSE, HPSE2, HS2ST1, HS3ST2, HS3ST3A1, HS3ST3B1, HS3ST4, HS6ST3, HSD11B1, HSD11B2, HSD17B1, HSD17B10, HSD17B11, HSD17B12, HSD17B14, HSD17B2, HSD17B4, HSD17B6, HSD17B7, HSD17B8, HSD3B1, HSD3B2, HSD3B7, HTATIP2, HYAL1, HYAL3, HYAL4, HYI, IARS1, IARS2, ICMT, IDH1, IDH2, IDH3A, IDH3B, IDH3G, IDI1, IDI2, IDO1, IDS, IDUA, IFIH1, IGF1R, IL18BP, IL4I1, IMPA1, IMPA2, IMPDH1, IMPDH2, INMT, INPP1, INPP4A, INPP4B, INPP5A, INPP5B, INPP5D, INPP5E, INPP5F, INPP5J, INPPL1, INSR, INSRR, IP6K2, IPMK, IPPK, IREB2, ISYNA1, ITK, ITPA, ITPK1, ITPKA, ITPKB, ITPKC, IVD, JAK1, JAK2, JMJD7-PLA2G4B, KANK1, KARS1, KATNA1, KATNAL1, KATNAL2, KDSR, KHK, KIAA0319, KIT, KL, KMO, KMT2A, KMT2E, KMT5B, KPNA6, KYAT1, KYAT3, KYNU, L2HGDH, LALBA, LAP3, LARS1, LARS2, LCAT, LCLAT1, LCMT2, LCT, LDHA, LDHAL6A, LDHAL6B, LDHB, LDHC, LDHD, LDLR, LENEP, LGALS13, LGSN, LHPP, LIAS, LIPA, LIPC, LIPE, LIPF, LIPG, LIPT1, LIPT2, LMTK2, LPCAT1, LPCAT2, LPCAT3, LPCAT4, LPGAT1, LPIN1, LPIN2, LPO, LRAT, LRP2, LRRC51, LSS, LTA4H, LTC4S, LYPLA1, MACROD1, MAN1A1, MAN1A2, MAN1B1, MAN1C1, MAN2A1, MAN2A2, MAN2B1, MAN2C1, MANBA, MANSC1, MAOA, MAOB, MAP2K1, MAP2K2, MAP2K5, MAP2K6, MAP2K7, MARS1, MARS2, MAT1A, MAT2A, MAT2B, MATK, MBOAT1, MBOAT2, MBOAT7, MCAT, MCCC1, MCCC2, MCEE, MCM4, MCM9, MDH1, MDH1B, MDH2, MDP1, ME1, ME2, ME3, MECR, MEPCE, MERTK, MET, METTL13, METTL15, METTL16, METTL17, METTL18, METTL21A, METTL21C, METTL4, METTL5, METTL6, METTL8, MGAT1, MGAT2, MGAT3, MGAT4A, MGAT4B, MGAT4C, MGAT4D, MGAT5, MGLL, MGST1, MGST2, MIA3, MIF, MINPP1, MIOX, MLYCD, MMAA, MMAB, MMUT, MOCS1, MOCS2, MOGAT1, MOGAT2, MOGAT3, MOGS, MOV10L1, MOXD1, MPC1, MPC2, MPI, MPO, MPST, MRI1, MRM3, MSMO1, MST1R, MTAP, MTFMT, MTHFD1, MTHFD1L, MTHFD2, MTHFD2L, MTHFR, MTHFS, MTM1, MTMR1, MTMR12, MTMR2, MTMR3, MTMR6, MTMR7, MTPAP, MTR, MTREX, MUSK, MVD, MVK, MYBBP1A, MYO5B, NAA10, NAA15, NAA40, NAA60, NAA80, NAAA, NADK, NADK2, NADSYN1, NAE1, NAGA, NAGK, NAGLU, NAGS, NAMPT, NANP, NANS, NAPRT, NARS1, NARS2, NAT16, NAT8, NAV2, NDST1, NDST2, NDST3, NDUFA1, NDUFA10, NDUFA11, NDUFA12, NDUFA13, NDUFA2, NDUFA3, NDUFA5, NDUFA6, NDUFA8, NDUFA9, NDUFAB1, NDUFAF5, NDUFB1, NDUFB10, NDUFB11, NDUFB2, NDUFB3, NDUFB4, NDUFB5, NDUFB6, NDUFB7, NDUFB8, NDUFB9, NDUFC1, NDUFC2, NDUFS1, NDUFS2, NDUFS3, NDUFS4, NDUFS5, NDUFS6, NDUFS7, NDUFS8, NDUFV1, NDUFV2, NDUFV3, NEU1, NEU2, NEU3, NEU4, NIT2, NME1, NME1-NME2, NME2, NME3, NME4, NME5, NME6, NME7, NMNAT1, NMNAT2, NMNAT3, NMRK1, NNMT, NNT, NOP2, NOS1, NOS2, NOS3, NOX1, NOX3, NOX4, NPC1, NPEPPS, NPR1, NPR2, NSD2, NSD3, NSDHL, NSF, NSUN3, NSUN4, NSUN5, NSUN6, NT5C, NT5C1A, NT5C1B, NT5C2, NT5C3A, NT5C3B, NT5DC3, NT5E, NT5M, NTAQ1, NTPCR, NTRK1, NTRK2, NTRK3, NUDT12, NUDT14, NUDT2, NUDT5, NUP107, NUP153, NUP155, NUP214, NUP35, NUP43, NUP50, NUP58, NUP62, NUP88, OARD1, OAT, OCRL, ODC1, OGDH, OGDHL, OGT, OLAH, OPLAH, OTC, OXCT1, OXCT2, OXSM, P4HA1, P4HA3, PADI1, PADI2, PADI3, PADI4, PAFAH1B1, PAFAH1B2, PAFAH1B3, PAFAH2, PAH, PAICS, PANK1, PANK2, PANK3, PANK4, PAOX, PAPOLB, PAPOLG, PAPSS1, PAPSS2, PARS2, PBK, PC, PCBD1, PCBD2, PCCA, PCCB, PCK1, PCK2, PCTP, PCYOX1, PCYT1A, PCYT1B, PCYT2, PDE10A, PDE11A, PDE1A, PDE1B, PDE1C, PDE2A, PDE3A, PDE3B, PDE4A, PDE4B, PDE4C, PDE4D, PDE5A, PDE6A, PDE6B, PDE6C, PDE6D, PDE6G, PDE6H, PDE7A, PDE7B, PDE8A, PDE8B, PDE9A, PDGFRA, PDGFRB, PDHA1, PDHA2, PDHB, PDHX, PDPR, PDSS1, PDSS2, PDXK, PDXP, PDZD4, PEAK1, PECR, PEMT, PFAS, PFKFB1, PFKFB2, PFKFB3, PFKFB4, PFKL, PFKM, PFKP, PGAM1, PGAM2, PGAM4, PGD, PGGHG, PGK1, PGK2, PGLS, PGM1, PGM2, PGM3, PGM5, PGS1, PHGDH, PHOSPHO1, PHOSPHO2, PHPT1, PHYH, PI4K2A, PI4K2B, PI4KA, PI4KB, PIF1, PIGA, PIGB, PIGC, PIGF, PIGG, PIGL, PIGN, PIGP, PIGQ, PIGS, PIGU, PIGV, PIGX, PIGZ, PIK3C2A, PIK3C2B, PIK3C2G, PIK3C3, PIK3CA, PIK3CB, PIK3CD, PIK3CG, PIK3R1, PIK3R2, PIK3R3, PIK3R4, PIK3R5, PIKFYVE, PIP4K2A, PIP4K2C, PIP4P1, PIP4P2, PIP5K1A, PIP5K1B, PIP5K1C, PIPOX, PISD, PKLR, PKM, PLA2G10, PLA2G12A, PLA2G15, PLA2G1B, PLA2G2A, PLA2G2D, PLA2G2E, PLA2G2F, PLA2G3, PLA2G4A, PLA2G4C, PLA2G4D, PLA2G4E, PLA2G4F, PLA2G5, PLA2G6, PLA2G7, PLAAT3, PLB1, PLCB1, PLCB2, PLCB3, PLCB4, PLCD1, PLCD3, PLCD4, PLCE1, PLCG1, PLCG2, PLCH1, PLCH2, PLCL1, PLCL2, PLCXD2, PLCZ1, PLD1, PLD2, PLD3, PLD6, PLIN3, PLIN4, PLOD2, PLOD3, PLPBP, PLPP1, PLPP2, PLPP3, PLPP4, PLPP5, PLPP6, PLPPR2, PLPPR4, PLPPR5, PMM1, PMM2, PMPCA, PMVK, PNCK, PNLIP, PNLIPRP1, PNLIPRP3, PNMT, PNP, PNPLA3, PNPLA4, PNPLA6, PNPLA7, PNPLA8, PNPO, PNPT1, POFUT4, POLA1, POLA2, POLB, POLD2, POLD3, POLE2, POLH, POLI, POLQ, POLR1A, POLR1C, POLR1D, POLR1E, POLR2A, POLR2B, POLR2D, POLR2E, POLR2F, POLR2G, POLR2H, POLR2I, POLR2J, POLR3A, POLR3B, POLR3F, POLR3GL, POLR3H, POLRMT, POMGNT1, POMT1, PON1, PON2, PON3, PPA1, PPA2, PPAT, PPCDC, PPCS, PPIP5K1, PPIP5K2, PPOX, PPP1CB, PPP1CC, PPP1R3B, PPP1R3C, PPT1, PPT2, PRDX1, PRDX2, PRDX3, PRDX6, PRKACA, PRKACB, PRKD1, PRMT8, PRMT9, PRODH, PRODH2, PRPF31, PRPS1, PRPS1L1, PRPS2, PSAT1, PSPH, PTDSS1, PTDSS2, PTEN, PTGDS, PTGES, PTGES2, PTGIS, PTGR1, PTGR3, PTGS1, PTGS2, PTK2, PTK6, PTP4A2, PTPDC1, PTPMT1, PTPN1, PTPN12, PTPN13, PTPN14, PTPN18, PTPN2, PTPN21, PTPN22, PTPN23, PTPN3, PTPN5, PTPN9, PTPRA, PTPRB, PTPRD, PTPRE, PTPRF, PTPRH, PTPRJ, PTPRM, PTPRQ, PTPRR, PTPRU, PTS, PXDNL, PXYLP1, PYCR1, PYCR2, PYCR3, PYGB, PYGL, PYGM, PYURF, QARS1, QDPR, QPRT, QTGAL, RAD1, RAD54L2, RARS2, RBKS, RBP1, RBP4, RDH10, RDH11, RDH12, RDH13, RDH14, RDH16, RDH5, RDH8, RECQL, RECQL5, RENBP, RET, RFK, RHAG, RHBG, RHCG, RIPOR1, RNF123, ROR1, RPAP2, RPE, RPIA, RPN1, RPN2, RPP14, RRM1, RRM2, RRM2B, RRP8, RUVBL2, RWDD2A, RYK, SACM1L, SARDH, SARS2, SAT1, SAT2, SC5D, SCARF2, SCCPDH, SCD, SCD5, SCLY, SCP2, SDHA, SDHB, SDHC, SDHD, SDR16C5, SDR9C7, SDS, SDSL, SEPHS1, SEPHS2, SETD1A, SETD1B, SETD6, SETDB2, SFXN3, SGMS1, SGMS2, SGPL1, SGPP1, SGPP2, SGSH, SH3BP1, SH3GLB1, SHMT1, SHMT2, SI, SIRT1, SIRT2, SIRT3, SIRT5, SLC10A1, SLC10A2, SLC10A6, SLC11A1, SLC11A2, SLC12A1, SLC12A2, SLC12A3, SLC12A4, SLC12A5, SLC12A6, SLC12A7, SLC13A1, SLC13A2, SLC13A3, SLC13A4, SLC13A5, SLC14A1, SLC14A2, SLC15A1, SLC15A2, SLC16A1, SLC16A10, SLC16A2, SLC16A3, SLC16A4, SLC16A5, SLC16A6, SLC16A7, SLC16A8, SLC16A9, SLC17A1, SLC17A2, SLC17A3, SLC17A4, SLC17A5, SLC17A7, SLC18A1, SLC18A2, SLC19A1, SLC19A2, SLC19A3, SLC1A1, SLC1A2, SLC1A3, SLC1A4, SLC1A5, SLC1A6, SLC1A7, SLC20A1, SLC20A2, SLC22A1, SLC22A15, SLC22A16, SLC22A2, SLC22A3, SLC22A4, SLC22A5, SLC22A7, SLC22A9, SLC23A1, SLC23A2, SLC24A2, SLC24A3, SLC25A1, SLC25A10, SLC25A11, SLC25A12, SLC25A13, SLC25A14, SLC25A15, SLC25A16, SLC25A17, SLC25A18, SLC25A19, SLC25A2, SLC25A20, SLC25A21, SLC25A22, SLC25A26, SLC25A27, SLC25A28, SLC25A29, SLC25A3, SLC25A37, SLC25A4, SLC25A5, SLC25A6, SLC26A1, SLC26A2, SLC26A3, SLC26A4, SLC26A6, SLC26A8, SLC27A1, SLC27A2, SLC27A3, SLC27A4, SLC27A5, SLC27A6, SLC28A1, SLC28A2, SLC28A3, SLC29A1, SLC29A2, SLC29A3, SLC29A4, SLC2A1, SLC2A10, SLC2A11, SLC2A12, SLC2A13, SLC2A14, SLC2A2, SLC2A3, SLC2A4, SLC2A5, SLC2A6, SLC2A7, SLC2A8, SLC2A9, SLC30A1, SLC30A7, SLC32A1, SLC33A1, SLC34A1, SLC34A2, SLC34A3, SLC35A1, SLC35A2, SLC35B2, SLC35B4, SLC35C1, SLC35D1, SLC35D2, SLC36A1, SLC36A4, SLC37A1, SLC37A4, SLC38A1, SLC38A2, SLC38A3, SLC38A4, SLC38A5, SLC39A14, SLC39A2, SLC39A3, SLC39A4, SLC39A5, SLC39A6, SLC39A7, SLC39A8, SLC3A1, SLC3A2, SLC40A1, SLC43A1, SLC43A2, SLC44A1, SLC44A2, SLC44A3, SLC44A4, SLC44A5, SLC46A1, SLC47A1, SLC4A2, SLC4A4, SLC4A5, SLC4A7, SLC4A8, SLC51A, SLC51B, SLC5A1, SLC5A11, SLC5A12, SLC5A2, SLC5A3, SLC5A5, SLC5A6, SLC5A7, SLC5A9, SLC6A11, SLC6A12, SLC6A15, SLC6A18, SLC6A19, SLC6A2, SLC6A20, SLC6A3, SLC6A4, SLC6A5, SLC6A6, SLC6A7, SLC6A8, SLC6A9, SLC7A1, SLC7A10, SLC7A11, SLC7A2, SLC7A3, SLC7A5, SLC7A6, SLC7A7, SLC7A8, SLC7A9, SLC8A1, SLC8A3, SLC9A1, SLC9A2, SLC9A3, SLC9A4, SLC9A5, SLC9A7, SLC9A9, SLCO1A2, SLCO1B1, SLCO1B3, SLCO1C1, SLCO2A1, SLCO2B1, SLCO3A1, SLCO4A1, SMARCAL1, SMOX, SMPD1, SMPD2, SMPD3, SMS, SMYD2, SMYD3, SOAT1, SOAT2, SOD1, SOD3, SORD, SPAST, SPCS1, SPCS2, SPCS3, SPHK1, SPHK2, SPR, SPRYD3, SPTLC1, SPTLC2, SQLE, SRD5A3, SRM, SRR, SSH1, SSH2, SSR4, ST3GAL1, ST3GAL2, ST3GAL3, ST3GAL5, ST3GAL6, ST6GAL1, ST6GAL2, ST6GALNAC1, ST6GALNAC2, ST6GALNAC6, ST8SIA1, ST8SIA5, STARD13, STARD3, STARD4, STARD5, STARD6, STARD7, STARD9, STS, STT3A, STT3B, SUCLA2, SUCLG1, SUCLG2, SULT1A1, SULT1A2, SULT1B1, SULT1C2, SULT1C4, SULT1E1, SULT2A1, SULT2B1, SUOX, SUV39H2, SYK, SYNJ1, SYNJ2, TAFAZZIN, TALDO1, TARBP1, TARS1, TARS2, TAT, TBCB, TCIRG1, TDO2, TEC, TECR, TENT2, TENT4A, TESK1, TFB1M, TFB2M, TGDS, TGS1, TH, THTPA, TIGAR, TK1, TK2, TKFC, TKT, TKTL1, TKTL2, TM7SF2, TMEM54, TMEM91, TMLHE, TMT1A, TMT1B, TNK1, TNK2, TNNI3K, TNRC6B, TNS2, TPH1, TPH2, TPI1, TPK1, TPO, TPP1, TPST1, TPST2, TRDMT1, TREH, TRMT10B, TRMT13, TRMT9B, TRNT1, TST, TTK, TUFM, TUSC3, TXN, TXNRD1, TXNRD2, TXNRD3, TYK2, TYMP, TYMS, TYR, TYRP1, TYW2, UAP1, UAP1L1, UBAC2, UCK1, UCK2, UCKL1, UCP1, UCP2, UCP3, UEVLD, UGCG, UGDH, UGGT1, UGP2, UGT1A1, UGT1A10, UGT1A4, UGT1A6, UGT1A8, UGT2A1, UGT2A3, UGT2B10, UGT2B11, UGT2B15, UGT2B17, UGT2B28, UGT2B4, UGT2B7, UGT8, UMPS, UPB1, UPP1, UPP2, UQCR10, UQCR11, UQCRB, UQCRC1, UQCRC2, UQCRFS1, UQCRH, UQCRQ, UROC1, UROD, UROS, UST, UXS1, VAPA, VAPB, VARS1, VARS2, VCPKMT, VNN1, VNN2, WARS1, XDH, XPO6, XYLB, XYLT1, XYLT2, YARS1, YARS2, YES1, YKT6, ZDHHC1, ZDHHC13, ZDHHC14, ZDHHC15, ZDHHC16, ZDHHC17, ZDHHC20, ZDHHC23, ZDHHC24, ZDHHC3, ZDHHC4, ZDHHC5, ZDHHC8, ZDHHC9
Column: MSB-16-e9495-s014.xlsx-GENES-GENE_NAME; MSB-16-e9495-s014.xlsx-GENES-GENE_ID_1; MSB-16-e9495-s014.xlsx-GENES-Unnamed_7
Caption: used in this study together with all constraints and objective function is provided in **Table EV12**  Table EV12  Click here for additional data file

Paper: PMC7184219 (part 1 of 3)
